Source: Rummagene, which extracts columns of genes from supplementary tables. Genes are given as human symbols even where the study used another organism, and not in the table's order.

Genes (7): B2M, DUSP22, GEN1, GUSB, HPRT1, NR4A2, SST
Column: hipo0024-0363-SD1.docx-0-Table_of_primers
Caption: Supporting Information

Paper: PMC4233982
